Gene lists read by software from the paper's tables and supplementary files (Rummagene). Names were converted to human gene symbols, whatever the organism studied; row order is not kept.

Genes (17): AMZ2 ARSG C1orf174 CMIP CSMD1 DCLK1 DIPK1A EVI5 FZD6 GRM8 OPTN PTHLH PTPRD RIMBP2 SIK3 SLC16A6 TGM6
Column: main.nxml--Human_orthologue

Paper: PMC6996162
